Paper: PMC11930641
Source: Rummagene, which extracts columns of genes from supplementary tables. Genes are given as human symbols even where the study used another organism, and not in the table's order.

Column: JCMM-29-e70506-s002.docx-0-Unnamed_0
Genes (18): MMP3, COL1A1, IL6, CCL4, IBSP, RUNX2, ADAMTS4, MMP1, PTEN, CDH2, CCL3, ADAMTS5, COL3A1, KRT19, SOX9, MMP13, CA12, COL2A1
